Gene lists read by software from the paper's tables and supplementary files (Rummagene). Names were converted to human gene symbols, whatever the organism studied; row order is not kept.

Genes (6): SELL, CNTF, IL1RN, TIMP1, PPBP, CX3CL1
Column: NRR-14-1796.nxml--Cytokines
Caption: **Table 2**  Cytokine gray value ratios of sCCI and sFWD groupsCINC-1CINC-2αCNTFCX3CL1sICAM-1IL-1raL-selectinMIP-1αCXCL7TIMP-1

Paper: PMC6585550
